Paper: PMC9189210
Gene lists read by software from the paper's tables and supplementary files (Rummagene). Names were converted to human gene symbols, whatever the organism studied; row order is not kept.

Column: main.nxml--Target_gene
Caption: The oligonucleotide primer sequences used for quantitative real-time PCR (qRT-PCR) are listed in **Table 2**  Oligonucleotide primer sequences for quantitative real-time polymerase chain reaction (PCR)GAPDHIL-1βIL-6IL-17FTNFSF-15IL-2IFN-γIL-4IL-13OccludinZO-1JAM-2MUC-2
Genes (8): GAPDH IL13 IL17F IL2 IL4 IL6 MUC2 TJP1
